Gene lists read by software from the paper's tables and supplementary files (Rummagene). Names were converted to human gene symbols, whatever the organism studied; row order is not kept.

Genes (10): CYBB, FPR1, HCK, ICAM1, IL6, ITGAX, MRC1, PTGS2, TLR4, TYROBP
Column: fimmu-14-1279139.nxml--MNC
Caption: obtained 4 lesional skin-expressed hub genes: IL-6, TLR-4, ICAM-1, and PTGS-2 (Figure 8A and **Table 2**)  Top 10 hub genes among the six algorithmsHCKFCGR2AFPR1PTGS2ITGAXIL6ICAM1TLR4CYBBTYROBP

Genes (10): CYBB, FPR1, HCK, ICAM1, IL6, ITGAX, MYC, PTGS2, TLR4, TYROBP
Column: fimmu-14-1279139.nxml--Degree
Caption: obtained 4 lesional skin-expressed hub genes: IL-6, TLR-4, ICAM-1, and PTGS-2 (Figure 8A and **Table 2**)  Top 10 hub genes among the six algorithmsHCKFCGR2AFPR1PTGS2ITGAXIL6ICAM1TLR4CYBBTYROBP

Genes (10): CYBB, FPR1, ICAM1, IL6, ITGAX, MYC, PTGS2, SOD2, TLR4, TYROBP
Column: fimmu-14-1279139.nxml--Closeness
Caption: obtained 4 lesional skin-expressed hub genes: IL-6, TLR-4, ICAM-1, and PTGS-2 (Figure 8A and **Table 2**)  Top 10 hub genes among the six algorithmsHCKFCGR2AFPR1PTGS2ITGAXIL6ICAM1TLR4CYBBTYROBP

Genes (10): CYBB, ICAM1, IL6, IRF1, MYC, PTGS2, SOD2, TIMP1, TLR4, TYROBP
Column: fimmu-14-1279139.nxml--Radiality
Caption: obtained 4 lesional skin-expressed hub genes: IL-6, TLR-4, ICAM-1, and PTGS-2 (Figure 8A and **Table 2**)  Top 10 hub genes among the six algorithmsHCKFCGR2AFPR1PTGS2ITGAXIL6ICAM1TLR4CYBBTYROBP

Genes (10): EBNA1BP2, GNL3, HAS2, HSPA8, ICAM1, IL6, LDLR, MYC, PTGS2, TLR4
Column: fimmu-14-1279139.nxml--Stress
Caption: obtained 4 lesional skin-expressed hub genes: IL-6, TLR-4, ICAM-1, and PTGS-2 (Figure 8A and **Table 2**)  Top 10 hub genes among the six algorithmsHCKFCGR2AFPR1PTGS2ITGAXIL6ICAM1TLR4CYBBTYROBP

Genes (10): CYBB, FCGR2A, FPR1, HCK, ICAM1, IL6, ITGAX, PTGS2, TLR4, TYROBP
Column: fimmu-14-1279139.nxml--EPC
Caption: obtained 4 lesional skin-expressed hub genes: IL-6, TLR-4, ICAM-1, and PTGS-2 (Figure 8A and **Table 2**)  Top 10 hub genes among the six algorithmsHCKFCGR2AFPR1PTGS2ITGAXIL6ICAM1TLR4CYBBTYROBP

Paper: PMC10693338
